Source: Rummagene, which extracts columns of genes from supplementary tables. Genes are given as human symbols even where the study used another organism, and not in the table's order.

Genes (8): CTCF POU3F2 SPI1 BHLHE40 USF1 GATA1 USF2 STAT5A
Column: 13148_2017_367_MOESM1_ESM.docx-0-Transcription_factor_or_regulatory_element

Paper: PMC5493129
